Paper: PMC9512185 (part 1 of 3)
Gene lists read by software from the paper's tables and supplementary files (Rummagene). Names were converted to human gene symbols, whatever the organism studied; row order is not kept.

Column: pone.0275121.s001.xlsx-3s-Homo_sapiens_hg19__Gene; pone.0275121.s001.xlsx-3s-Gene_Cards; pone.0275121.s001.xlsx-3s-gene_name_Homo_sapiens_hg19__Gene
Caption: Somatic serum.(XLSX)  Click here for additional data file
Genes (123): ABL1 ABRAXAS1 AKT2 AKT3 AMER1 APC AR ARAF ARID1A ATM AXIN1 AXL BARD1 BCOR BRAF BRD4 BRIP1 CARD11 CASP8 CBFB CBL CCND2 CCND3 CD79B CDC73 CDK12 CDK6 CHEK2 CREBBP CTNNB1 DDR1 DDR2 DICER1 DNMT3A EP300 EPHA3 ERBB2 ERBB3 ERBB4 ERG ESR1 FANCL FANCM FBXW7 FGF12 FGF23 FGF4 FGFR3 FH FLT1 FLT4 FUBP1 GATA3 GNAQ GPC3 GRM3 HGF HLA-B HLA-DPB1 HLA-DQA1 HLA-DQB1 HLA-DRA HLA-DRB1 HMGB1 HSP90AA1 IFNGR1 IGF1R IGF2R IL1RN INPP4B IRF1 IRF4 JAK3 KDM5A KDM6A KIT MAP3K1 MAP3K13 MAPK1 MDM2 MDM4 MET MMP8 MMP9 MSH2 MUC1 MYCL NF2 NFKB1 NOTCH1 NTRK1 PAPPA PAX5 PBRM1 PDGFRB PDK1 PIK3R1 PMS2 POLD1 PRDM1 PRKN PTCH1 PTEN RAD51 RB1 RET RICTOR RNF2 SDHC SETD2 SPOP STAG2 STAT3 TET2 TGFBR2 TNFAIP3 TP53 TSC1 TSC2 U2AF1 VDR WT1 XPO1

Column: pone.0275121.s001.xlsx-3s-Homo_sapiens_hg19__mRNA; pone.0275121.s001.xlsx-3s-gene_name_Homo_sapiens_hg19__mRNA
Caption: Somatic serum.(XLSX)  Click here for additional data file
Genes (99): ABL1 AKT2 AMER1 AR ARAF ARID1A ATM AXL BARD1 BCOR BRD4 BRIP1 CBFB CBL CCND1 CCND2 CCND3 CDC73 CDK12 CDK6 CEBPA CHEK2 CREB1 CREBBP CTNNB1 CYP2A7 DDR1 DDR2 DICER1 DNMT3A EP300 EPHA3 ERBB3 ESR1 FGF12 FGF14 FGF23 FGF4 FGFR3 FLCN FLT1 FUBP1 GATA3 GNAQ GPC3 GRM3 HGF HLA-A HLA-B HLA-DPB1 HLA-DQA1 HLA-DQB1 HLA-DRB1 HMGB1 IFNGR1 IGF1R IGF2R IL1RN IRF1 IRF4 JAK3 KDM5A KMT2A KRAS MAP3K1 MAP3K13 MAPK1 MDM2 MDM4 MMP9 MUC1 MYCL NF2 NFKB1 NTRK1 PAPPA PARP4 PAX5 PBRM1 PDGFRB PDK1 PIK3C2B PIK3R1 PRDM1 PTCH1 PTEN RNF2 SPOP STAG2 STAT3 TET2 TGFBR2 TNFAIP3 TP53 TSC1 U2AF1 VDR WT1 XPO1

Column: pone.0275121.s001.xlsx-19s-Homo_sapiens_hg19__Gene; pone.0275121.s001.xlsx-19s-Gene_Cards; pone.0275121.s001.xlsx-19s-gene_name_Homo_sapiens_hg19__Gene
Caption: Somatic serum.(XLSX)  Click here for additional data file
Genes (73): AKT2 AMER1 ARID1A ATRX AURKA AXL BCL3 BRAF BRCA1 BRD4 BRIP1 CARD11 CASP8 CBL CCND3 CDC73 CDK12 CDKN1A CREBBP CTNNB1 EGFR ERBB3 ERBB4 ERG ESR1 FGF12 FGF23 FGFR2 FGFR3 FH FLT1 G6PD GNAQ GNAS GRM3 HLA-B HLA-C HLA-DQA1 HLA-DQB1 HLA-DRB1 HMGB1 HSP90AA1 IGF1R INPP4B IRF4 IRS2 JAK3 KDM5C KDM6A MAPK1 MDM2 MDM4 MED12 MMP8 MSH2 MSH6 NFKB1 NOTCH2 PDK1 PIK3CA PIK3R1 PRDM1 PRKN RNF2 SETD2 STAT3 STK11 TENT5C TET2 TSC1 U2AF1 WT1 XPO1

Column: pone.0275121.s001.xlsx-19s-Homo_sapiens_hg19__mRNA; pone.0275121.s001.xlsx-19s-gene_name_Homo_sapiens_hg19__mRNA
Caption: Somatic serum.(XLSX)  Click here for additional data file
Genes (61): AKT2 AMER1 ATM ATRX AXL BCL3 BRCA1 BRD4 BRIP1 CARD11 CBL CCND3 CDK12 CDKN1A CREB1 CREBBP CTNNB1 EGFR EP300 ERBB3 ESR1 FGF12 FGF23 FGFR2 FGFR3 FLCN G6PD GNAQ GNAS GRM3 HLA-B HLA-C HLA-DQA1 HLA-DQB1 HLA-DRB1 HMGB1 IGF1R IRF4 IRS2 JAK3 KDM5C MAPK1 MDM2 MDM4 NFKB1 NOTCH2 PARP4 PDK1 PIK3CA PIK3R1 PRDM1 PRKN RNF2 SOX9 STAT3 STK11 TENT5C TET2 U2AF1 WT1 XPO1

Column: pone.0275121.s001.xlsx-14s-Homo_sapiens_hg19__Gene; pone.0275121.s001.xlsx-14s-Gene_Cards; pone.0275121.s001.xlsx-14s-gene_name_Homo_sapiens_hg19__Gene
Caption: Somatic serum.(XLSX)  Click here for additional data file
Genes (129): ABL1 AKT2 AKT3 AMER1 AR ASXL1 ATM ATRX AURKA AXL BARD1 BCL3 BRAF BRCA2 BRIP1 BTK CBL CCND2 CDC73 CDK12 CDK6 CREBBP CRKL CTNNB1 DAXX DICER1 EGFR EMSY EPHA3 ERBB3 ERBB4 ERG ESR1 FANCL FANCM FBXW7 FGF12 FGFR1 FGFR2 FGFR3 FGFR4 FH FLT1 FLT4 GATA3 GNA11 GNAQ GRM3 HGF HLA-A HLA-B HLA-C HLA-DQA1 HLA-DQB1 HLA-DRB1 HMGB1 HSP90AA1 IFNGR2 IGF1R IGF2R IKZF1 IL1RN IRF1 IRF2 IRF4 JAK2 JAK3 KDM5A KDM6A KDR KIT KLHL6 KMT2A KMT2D MAP3K13 MAPK1 MDM2 MDM4 MED12 MET MMP8 MSH2 MSH6 MUC1 NF1 NF2 NFKB1 NOTCH1 NOTCH2 NOTCH3 NPM1 NTRK2 PAX5 PDGFRA PDK1 PIK3CA PIK3R1 PMS2 POLD1 POLE PRDM1 PRKAR1A PRKN PTCH1 PTEN RAC1 RAD51 RET RFC2 RICTOR SDHC SDHD SETD2 SF3B1 SMAD4 SMARCB1 SPOP STAG2 STAT3 SYK TET2 TLR2 TP53 TSC1 U2AF1 VDR VEGFA WT1 XPO1

Column: pone.0275121.s001.xlsx-14s-Homo_sapiens_hg19__mRNA; pone.0275121.s001.xlsx-14s-gene_name_Homo_sapiens_hg19__mRNA
Caption: Somatic serum.(XLSX)  Click here for additional data file
Genes (110): ABL1 AKT2 AMER1 AR ASXL1 ATM ATRX AXL BARD1 BCL3 BRIP1 BTK CBL CCND1 CCND2 CDC73 CDK12 CDK6 CREB1 CREBBP CRKL CTNNB1 CYLD DAXX DICER1 EGFR EP300 EPHA3 ERBB3 ERBB4 ESR1 FANCM FGF12 FGFR1 FGFR2 FGFR3 FGFR4 FLCN FLT1 GATA3 GNA11 GNAQ GRM3 HGF HLA-A HLA-B HLA-C HLA-DQA1 HLA-DQB1 HLA-DRB1 HMGB1 IFNGR2 IGF1R IGF2R IKZF1 IL1RN IRF1 IRF2 IRF4 JAK2 JAK3 KDM5A KLHL6 KMT2D MAP2K1 MAP3K13 MAPK1 MDM2 MDM4 MET MUC1 NF1 NF2 NFKB1 NOTCH1 NOTCH2 NOTCH3 NTRK2 PAX5 PBRM1 PDGFRA PDK1 PIK3CA PIK3R1 PRDM1 PRKAR1A PRKN PTCH1 PTEN RAC1 RET RFC2 RICTOR RNF43 SF3B1 SMAD4 SMARCB1 SOCS1 STAT3 SYK TET2 TLR2 TP53 TSC1 U2AF1 VDR VEGFA WT1 XPO1 ZNF217

Column: pone.0275121.s001.xlsx-12s-Homo_sapiens_hg19__Gene; pone.0275121.s001.xlsx-12s-Gene_Cards; pone.0275121.s001.xlsx-12s-gene_name_Homo_sapiens_hg19__Gene
Caption: Somatic serum.(XLSX)  Click here for additional data file
Genes (88): AKT3 AMER1 AR ATRX AURKA AXL BCL3 CASP8 CBFB CBL CCND2 CDC73 CDK12 CDK6 CREBBP CTNNB1 DAXX DDR2 DNMT3A EPHA3 ERBB3 ERG ESR1 EZH2 FANCL FGF12 FGF23 FGFR3 FH FLT1 GNAQ H3-3A HLA-A HLA-B HLA-C HLA-DPA1 HLA-DQA1 HLA-DQB1 HLA-DRB1 HMGB1 HSP90AA1 IFNGR1 IRF4 JAK2 JAK3 KDM5A KDM5C KDM6A KIT KMT2D MAP2K1 MAP3K13 MDM2 MDM4 MET MMP8 MSH2 NF2 NFKB1 NTRK1 NTRK2 PAPPA2 PARP1 PAX5 PDK1 PIK3CA PIK3R1 POLE PRDM1 PRKN PTCH1 PTEN RAD51 RET RNF2 RPTOR SDHC SDHD SF3B1 SPOP STAT3 SYK TET2 TP53 TSC1 VDR WT1 XPO1

Column: pone.0275121.s001.xlsx-12s-Homo_sapiens_hg19__mRNA; pone.0275121.s001.xlsx-12s-gene_name_Homo_sapiens_hg19__mRNA
Caption: Somatic serum.(XLSX)  Click here for additional data file
Genes (78): AMER1 AR ATM ATRX AXL BCL3 BCL6 CASP8 CBFB CBL CCND1 CCND2 CDC73 CDK12 CDK6 CDKN2B CREB1 CREBBP CTNNB1 CYLD DAXX DDR2 DNMT3A EPHA3 ERBB3 ESR1 FGF12 FGF23 FLT1 G6PD GNAQ H3-3A HLA-A HLA-B HLA-C HLA-DPA1 HLA-DQA1 HLA-DQB1 HLA-DRB1 HMGB1 IFNGR1 IRF4 JAK2 JAK3 KDM5A KDM5C KMT2D MAP2K1 MAP3K13 MDM2 MDM4 NF2 NFKB1 NTRK1 NTRK2 PAPPA2 PAX5 PBRM1 PDK1 PIK3C2B PIK3CA PIK3R1 PRDM1 PRKN PTCH1 PTEN RICTOR RNF2 RPTOR SDHC SPOP SYK TET2 TP53 TSC1 VDR WT1 XPO1

Column: pone.0275121.s001.xlsx-6s-Homo_sapiens_hg19__Gene; pone.0275121.s001.xlsx-6s-Gene_Cards; pone.0275121.s001.xlsx-6s-gene_name_Homo_sapiens_hg19__Gene
Caption: Somatic serum.(XLSX)  Click here for additional data file
Genes (92): AKT3 AMER1 AR ATRX AXL BARD1 BCOR BRAF BRIP1 CASP8 CBL CCND2 CDK12 CREBBP CTNNB1 DICER1 EP300 EPHA3 ERBB3 ERG ESR1 FBXW7 FGF12 FGF23 FGFR2 FGFR3 FGFR4 FH FLT1 FUBP1 G6PD GATA1 GATA2 GATA3 GNAQ GRM3 HLA-B HLA-C HLA-DRB1 HMGB1 IFNGR1 IFNGR2 IL1RN IRF1 IRF4 JAK2 JAK3 KDM5A KDM6A KMT2A MAPK1 MDM2 MDM4 MET MSH2 MSH6 MYCL NF1 NF2 NFE2L2 NFKB1 NTRK1 PAPPA2 PAX5 PDGFRA PDK1 PIK3CA PIK3R1 POLE PRDM1 PTCH1 PTEN RAC1 RAD51 RB1 RET RMI2 RNF2 SDHC SF3B1 SMAD4 STAG2 STAT3 SYK TBX3 TENT5C TET2 TNFAIP3 TSC1 VDR WT1 XPO1

Column: pone.0275121.s001.xlsx-6s-Homo_sapiens_hg19__mRNA; pone.0275121.s001.xlsx-6s-gene_name_Homo_sapiens_hg19__mRNA
Caption: Somatic serum.(XLSX)  Click here for additional data file
Genes (87): AKT3 AMER1 AR ATRX AXL BARD1 BCL6 BRIP1 CASP8 CBL CCND1 CCND2 CDK12 CREB1 CREBBP CTNNB1 CYLD DICER1 EP300 EPHA3 ERBB3 ERG ESR1 FBXW7 FGF12 FGF14 FGF23 FGFR2 FGFR3 FGFR4 FLT1 FUBP1 G6PD GATA2 GATA3 GNA11 GNAQ GRM3 HLA-A HLA-B HLA-C HLA-DRB1 HMGB1 IFNGR1 IL1RN IRF1 IRF4 JAK2 JAK3 KDM5A MAP3K13 MAPK1 MDM2 MDM4 MSH6 MYCL MYCN NF2 NFE2L2 NFKB1 NTRK1 PAPPA2 PAX5 PBRM1 PDGFRA PDK1 PIK3CA PIK3R1 PRDM1 PTEN RAC1 RET RICTOR RNF2 SDHC SMAD4 STAG2 STAT3 SYK TBX3 TENT5C TET2 TNFAIP3 TSC1 VDR WT1 XPO1

Column: pone.0275121.s001.xlsx-18s-Homo_sapiens_hg19__Gene; pone.0275121.s001.xlsx-18s-Gene_Cards; pone.0275121.s001.xlsx-18s-gene_name_Homo_sapiens_hg19__Gene
Caption: Somatic serum.(XLSX)  Click here for additional data file
Genes (96): ABL1 ABRAXAS1 AKT2 AKT3 AMER1 AR ATM AXL BARD1 BCL3 BCOR BRCA1 BRCA2 BRIP1 CBFB CBL CCND2 CDK6 CREBBP CTNNB1 DAXX DDR1 DICER1 DNMT3A EP300 ERBB3 ESR1 FANCM FBXW7 FGF12 FGF23 FGFR1 FGFR3 FGFR4 FH FLT1 GNAQ GPC3 H3-3A HLA-A HLA-B HLA-C HLA-DPB1 HLA-DQA1 HLA-DQB1 HLA-DRB1 IGF1R IGF2R IL1RN IRF4 JAK3 KDM5A KDM6A KLHL6 KMT2D MAP2K2 MAP3K13 MDM2 MDM4 MET MITF MMP8 MSH2 MSH6 NF2 NFKB1 NOTCH2 NTRK1 NTRK2 PAPPA PAPPA2 PAX5 PDK1 PIK3CA PMS2 POLD1 POLE PRDM1 PRKN PTCH1 PTEN RAD51 RB1 RICTOR RNF2 SDHC SF3B1 SMAD4 STAG2 STAT3 TET2 TGFBR2 TSC1 VEGFA WT1 XPO1

Column: pone.0275121.s001.xlsx-18s-Homo_sapiens_hg19__mRNA; pone.0275121.s001.xlsx-18s-gene_name_Homo_sapiens_hg19__mRNA
Caption: Somatic serum.(XLSX)  Click here for additional data file
Genes (87): ABL1 AKT2 AMER1 AR ATM AXL BARD1 BCL3 BRCA1 BRIP1 CBFB CBL CCND2 CDK6 CDKN2B CREB1 CREBBP CTNNB1 CYP2A7 DAXX DICER1 DNMT3A EP300 ERBB3 ESR1 FBXW7 FGF12 FGF23 FGFR1 FGFR3 FGFR4 FLCN FLT1 GNAQ GPC3 H3-3A HLA-A HLA-B HLA-C HLA-DPB1 HLA-DQA1 HLA-DQB1 HLA-DRB1 IGF1R IGF2R IL1RN IRF4 JAK3 KDM5A KLHL6 KMT2D MAP2K2 MAP3K13 MDM2 MDM4 MITF MSH6 NF2 NFKB1 NOTCH2 NTRK1 NTRK2 PAPPA PAPPA2 PARP4 PAX5 PBRM1 PDK1 PIK3CA PMS2 PRDM1 PRKN PTCH1 PTEN RNF2 SDHC SMAD4 SOX2 STAG2 STAT3 TET2 TGFBR2 TSC1 VEGFA WT1 XPO1 ZNF217

Column: pone.0275121.s001.xlsx-4s-Homo_sapiens_hg19__Gene; pone.0275121.s001.xlsx-4s-Gene_Cards; pone.0275121.s001.xlsx-4s-gene_name_Homo_sapiens_hg19__Gene
Caption: Somatic serum.(XLSX)  Click here for additional data file
Genes (81): AKT3 AMER1 AR ATRX BARD1 BCL3 BRAF BRIP1 CASP8 CBL CDC73 CDK12 CDK6 CREBBP CTNNB1 DICER1 EGFR EPHA3 ERBB3 ERG ESR1 FGF12 FGF23 FGFR1 FGFR3 FH FLT1 GATA6 GNAQ H3-3A HLA-B HLA-C HLA-DQA1 HLA-DQB1 HLA-DRB1 HMGB1 IFNGR1 IGF1R IGF2R INPP4B IRF4 JAK3 KDM5A KDM6A KLHL6 MAP3K1 MDM4 MMP2 MMP8 MSH2 NF2 NFKB1 NOTCH2 NOTCH3 NTRK1 PAX5 PDK1 PIK3R1 POLD1 POLE PRDM1 PRKAR1A PRKN PTCH1 RAD51 RET RICTOR RPTOR SDHC SDHD SMAD4 STAT3 SYK TET2 TGFBR2 TP53 TSC1 U2AF1 VEGFA WT1 XPO1

Column: pone.0275121.s001.xlsx-4s-Homo_sapiens_hg19__mRNA; pone.0275121.s001.xlsx-4s-gene_name_Homo_sapiens_hg19__mRNA
Caption: Somatic serum.(XLSX)  Click here for additional data file
Genes (73): AMER1 AR ATM ATRX BARD1 BCL3 BRIP1 CBL CCND1 CDK12 CDK6 CREB1 CREBBP CTNNB1 DICER1 EGFR EP300 EPHA3 ERBB3 ESR1 FGF12 FGF23 FGFR1 FGFR3 FLCN FLT1 GATA6 GNA11 GNAQ H3-3A HLA-B HLA-C HLA-DQA1 HLA-DQB1 HLA-DRB1 HMGB1 IFNGR1 IGF1R IGF2R IRF4 JAK3 KDM5A KLHL6 MAP3K1 MAP3K13 MDM2 MDM4 MMP2 NF2 NFKB1 NOTCH2 NOTCH3 NTRK1 PAX5 PDK1 PIK3R1 PRDM1 PRKAR1A PTCH1 RET RPTOR SDHC SMAD4 STAT3 SYK TET2 TGFBR2 TP53 TSC1 U2AF1 VEGFA WT1 XPO1

Column: pone.0275121.s001.xlsx-7s-Homo_sapiens_hg19__Gene; pone.0275121.s001.xlsx-7s-Gene_Cards; pone.0275121.s001.xlsx-7s-gene_name_Homo_sapiens_hg19__Gene
Caption: Somatic serum.(XLSX)  Click here for additional data file
Genes (94): ABL1 AMER1 ATM ATR ATRX AURKA AXL BARD1 BRCA1 BRCA2 CASP8 CBFB CCND2 CDK12 CDK6 CHEK2 CREBBP CTNNB1 DAXX DICER1 DNMT3A EP300 EPHA3 ERBB2 ERBB3 ERG FANCG FANCL FGF12 FGF23 FGFR1 FGFR3 FH FLT1 FUBP1 GATA1 GATA3 GNAQ HLA-A HLA-B HLA-C HLA-DPB1 HLA-DQA1 HLA-DQB1 HLA-DRA HLA-DRB1 HMGB1 IGF1R IL1RN INPP4B IRF4 JAK3 KDM5A KDM6A KIT KLHL6 KMT2A MAP3K13 MDM2 MDM4 MMP8 MSH2 MUC1 MYCL NF2 NFE2L2 NOTCH3 NTRK1 PAPPA PAPPA2 PAX5 PDK1 PIK3R1 PMS2 PRKAR1A PRKN PTEN PTPN11 RAD51 RET RNF2 SDHA SDHC SDHD SF3B1 SMARCB1 TET2 TGFBR2 TNFAIP3 TSC1 U2AF1 VDR WT1 XPO1

Column: pone.0275121.s001.xlsx-7s-Homo_sapiens_hg19__mRNA; pone.0275121.s001.xlsx-7s-gene_name_Homo_sapiens_hg19__mRNA
Caption: Somatic serum.(XLSX)  Click here for additional data file
Genes (77): ABL1 AMER1 ATM ATRX AXL BARD1 BRCA1 CBFB CCND2 CDK12 CDK6 CREB1 CTNNB1 CYLD CYP2A7 DAXX DICER1 DNMT3A EP300 EPHA3 ERBB3 FANCG FGF12 FGF23 FGFR1 FGFR3 FLCN FLT1 FUBP1 GATA3 GNAQ HLA-A HLA-B HLA-C HLA-DPB1 HLA-DQA1 HLA-DQB1 HLA-DRB1 HMGB1 IGF1R IL1RN IRF4 JAK3 KDM5A KLHL6 MAP2K1 MAP3K13 MDM2 MDM4 MUC1 MYCL NF2 NFE2L2 NTRK1 PAPPA PAPPA2 PARP4 PAX5 PDK1 PIK3R1 PMS2 PRKAR1A PRKN PTEN PTPN11 RET RICTOR RNF2 SDHC SMARCB1 TET2 TGFBR2 U2AF1 VDR WT1 XPO1 ZNF217

Column: pone.0275121.s001.xlsx-1s-Homo_sapiens_hg19__Gene; pone.0275121.s001.xlsx-1s-Gene_Cards; pone.0275121.s001.xlsx-1s-gene_name_Homo_sapiens_hg19__Gene
Caption: Somatic serum.(XLSX)  Click here for additional data file
Genes (76): AMER1 AR ATRX AXL BARD1 BRAF BRCA1 BRIP1 CASP8 CBFB CBL CCND2 CCND3 CDK12 CIC CREBBP CTNNB1 DDR1 DICER1 EPHA3 ERBB3 ERBB4 ERG FBXW7 FGF12 FGF23 FGFR3 FH FLT1 GNA11 GNAQ H3-3A HLA-B HLA-C HLA-DQA1 HLA-DQB1 HLA-DRB1 IGF1R IL1RN IRF4 JAK3 KDM5A KDM6A KDR KIT MAP3K1 MAP3K13 MDM2 MDM4 MED12 MET MSH2 MUC1 MYCL NF1 NF2 NFKB1 NTRK1 PAPPA2 PAX5 PBRM1 PIK3R1 POLD1 POLE PRDM1 PRKN PTEN RAC1 RET RNF2 SDHC SPOP STK11 TNFAIP3 TSC1 VEGFA

Column: pone.0275121.s001.xlsx-1s-Homo_sapiens_hg19__mRNA; pone.0275121.s001.xlsx-1s-gene_name_Homo_sapiens_hg19__mRNA
Caption: Somatic serum.(XLSX)  Click here for additional data file
Genes (65): AMER1 AR ATM ATRX AXL BARD1 BRCA1 BRIP1 CBFB CBL CCND2 CCND3 CDK12 CIC CREB1 CREBBP CTNNB1 DDR1 DICER1 EP300 EPHA3 ERBB3 ERBB4 FBXW7 FGF12 FGF23 FGFR3 GNA11 GNAQ H3-3A HLA-A HLA-C HLA-DQA1 HLA-DQB1 HLA-DRB1 IGF1R IL1RN IRF4 JAK3 KDM5A MAP3K1 MAP3K13 MDM2 MDM4 MUC1 MYCL NF1 NF2 NFKB1 NTRK1 PAPPA2 PAX5 PBRM1 PIK3R1 PRDM1 PTEN RAC1 RET RNF2 SDHC SOX2 SPOP TNFAIP3 TSC1 VEGFA

Column: pone.0275121.s001.xlsx-2s-Homo_sapiens_hg19__Gene; pone.0275121.s001.xlsx-2s-Gene_Cards; pone.0275121.s001.xlsx-2s-gene_name_Homo_sapiens_hg19__Gene
Caption: Somatic serum.(XLSX)  Click here for additional data file
Genes (134): AKT2 AKT3 AMER1 APC ARID1A ATM ATRX AXL BARD1 BCOR BCORL1 BRAF BRCA1 BRCA2 CBFB CBL CCND1 CCND2 CD79A CDC73 CDK12 CDK6 CDKN1A CHEK2 CREBBP CTNNB1 DICER1 DNMT3A DOT1L EMSY EP300 EPHA3 ERBB2 ERG FGF12 FGF23 FGFR2 FGFR3 FH FLT1 FLT4 FUBP1 GNA11 GNAQ GNAS GPC3 GRM3 H3-3A HLA-B HLA-C HLA-DQA1 HLA-DRB1 HMGB1 HSP90AA1 IFNGR1 IGF1R IGF2R IL1RN INPP4B IRF1 IRF2 IRF4 IRS2 JAK2 JAK3 JUN KDM5A KDM5C KDM6A KEAP1 KIT KLHL6 KMT2A KMT2D MAP3K1 MAP3K13 MDM4 MEN1 MET MMP2 MMP8 MMP9 MSH2 MYCL NF1 NF2 NFKB1 NFKB2 NLRC5 NOTCH1 NOTCH3 NTRK1 NTRK2 PAPPA2 PAX5 PDGFRA PDK1 PGF PIK3R1 PMS2 POLD1 POLE PRDM1 PRKAR1A PRKN PTEN RAD51 RAF1 RB1 RBM10 RET RICTOR RMI2 RNF2 RPTOR SDHA SDHC SDHD SF3B1 SMARCB1 SPOP STAG2 STAT3 STK11 SYK TBX3 TET2 TGFBR2 TP53 TSC1 U2AF1 VEGFA WT1 XPO1

Column: pone.0275121.s001.xlsx-2s-Homo_sapiens_hg19__mRNA; pone.0275121.s001.xlsx-2s-gene_name_Homo_sapiens_hg19__mRNA
Caption: Somatic serum.(XLSX)  Click here for additional data file
Genes (114): AMER1 ARID1A ATM ATRX AXL BARD1 BCORL1 BRCA1 CBFB CBL CCND1 CCND2 CD79A CDC73 CDK12 CDK6 CDKN1A CDKN2B CHEK2 CREB1 CREBBP CTNNB1 CYLD DICER1 DNMT3A DOT1L EP300 EPHA3 ERBB3 FGF12 FGF23 FGFR2 FLCN FUBP1 GNA11 GNAQ GNAS GPC3 GRM3 H3-3A HLA-A HLA-B HLA-C HLA-DQA1 HLA-DQB1 HLA-DRB1 HMGB1 IFNGR1 IGF1R IGF2R IL1RN IRF1 IRF2 IRF4 IRS2 JAK2 JAK3 JUN KDM5A KDM5C KEAP1 KLHL6 KMT2D KRAS MAP3K1 MAP3K13 MDM4 MEN1 MMP2 MMP9 MYCL NF2 NFKB1 NFKB2 NOTCH1 NOTCH3 NTRK1 NTRK2 PAPPA2 PARP4 PAX5 PDGFRA PDK1 PGF PIK3R1 PMS2 PRDM1 PRKAR1A PRKN PTEN RBM10 RBP4 RICTOR RNF2 RPTOR SDHA SDHC SMARCB1 SOCS1 SOX2 SOX9 SPOP STAT3 STK11 SYK TBX3 TET2 TGFBR2 TP53 TSC1 U2AF1 VEGFA WT1 XPO1

Column: pone.0275121.s001.xlsx-10s-Homo_sapiens_hg19__Gene; pone.0275121.s001.xlsx-10s-Gene_Cards; pone.0275121.s001.xlsx-10s-gene_name_Homo_sapiens_hg19__Gene
Caption: Somatic serum.(XLSX)  Click here for additional data file
Genes (90): ABL1 ABRAXAS1 AKT3 AR ARID1A ATM ATRX AXL BCL3 BRAF BRCA1 BRIP1 CBFB CBL CCND2 CDC73 CDK12 CDK6 CHEK2 CTNNB1 DDR2 EPHA3 ERBB2 ERG ESR1 FGF12 FGF23 FGFR3 FH FLT1 FUBP1 GATA3 GNA11 GNAQ GPC3 H3-3A HLA-B HLA-C HLA-DPA1 HLA-DQA1 HLA-DQB1 HLA-DRB1 HMGB1 IFNGR1 IGF2R INPP4B IRF1 IRF4 IRS2 JAK1 JAK2 JAK3 KDM5A KDM6A KMT2A MDM2 MDM4 MET MMP8 MSH2 MUC1 NF2 NFKB1 NTRK1 NTRK2 PAX5 PDGFRA PDK1 PIK3R1 PMS2 PRDM1 PTCH1 PTEN PTPN11 RAD51 RET SDHA SDHC SDHD SF3B1 SMAD4 SPOP STAT3 TET2 TGFBR2 TP53 TSC1 VDR VEGFA XPO1

Column: pone.0275121.s001.xlsx-10s-Homo_sapiens_hg19__mRNA; pone.0275121.s001.xlsx-10s-gene_name_Homo_sapiens_hg19__mRNA
Caption: Somatic serum.(XLSX)  Click here for additional data file
Genes (83): ABL1 AR ARID1A ATM ATRX AXL BCL3 BRCA1 BRIP1 CBFB CBL CCND2 CDC73 CDK12 CDK6 CDKN2B CHEK2 CREB1 CTNNB1 CYLD DDR2 EP300 EPHA3 ESR1 FGF12 FGF2 FGF23 FGFR3 FLCN FLT1 FUBP1 GATA3 GNA11 GNAQ GPC3 H3-3A HLA-A HLA-C HLA-DPA1 HLA-DQA1 HLA-DQB1 HLA-DRB1 HMGB1 IFNGR1 IGF1R IGF2R IRF1 IRF4 IRS2 JAK1 JAK2 JAK3 KDM5A KMT2A MAP3K13 MDM2 MDM4 MUC1 NF2 NFKB1 NTRK1 NTRK2 PARP4 PAX5 PBRM1 PDGFRA PDK1 PIK3R1 PRDM1 PTCH1 PTEN PTPN11 RET SDHA SMAD4 SPOP STAT3 TET2 TGFBR2 TP53 VDR VEGFA XPO1

Column: pone.0275121.s001.xlsx-8s-Homo_sapiens_hg19__Gene; pone.0275121.s001.xlsx-8s-Gene_Cards; pone.0275121.s001.xlsx-8s-gene_name_Homo_sapiens_hg19__Gene
Caption: Somatic serum.(XLSX)  Click here for additional data file
Genes (94): ABRAXAS1 AKT3 AMER1 APC AR ASXL1 ATM ATR ATRX AXL BARD1 BCL3 BCOR BRCA1 BRIP1 CASP8 CBFB CBL CCND2 CDC73 CDK12 CDK6 CHEK2 CTNNB1 EGFR EP300 EPHA3 ERBB3 ERBB4 ERG FBXW7 FGF12 FGF23 FGFR2 FGFR3 FH FLT1 GNAQ H3-3A HLA-A HLA-B HLA-C HLA-DPB1 HLA-DQA1 HLA-DQB1 HLA-DRB1 HMGB1 HSP90AA1 IGF1R IGF2R IL1RN INPP4B IRF1 IRF4 JAK3 KDM5A KDM6A KIT KLHL6 MAPK1 MDM4 MSH2 MSH6 MUC1 MYCL NF2 NFKB1 PAX5 PBRM1 PDGFRA PDK1 PIK3R1 PMS2 POLD1 POLE PRDM1 PRKN PTCH1 PTEN RAD51 RET RNF2 SDHA SDHC SDHD SF3B1 SMAD4 STAG2 STAT3 SYK TNFAIP3 TSC1 U2AF1 XPO1

Column: pone.0275121.s001.xlsx-8s-Homo_sapiens_hg19__mRNA; pone.0275121.s001.xlsx-8s-gene_name_Homo_sapiens_hg19__mRNA
Caption: Somatic serum.(XLSX)  Click here for additional data file
Genes (74): AMER1 AR ASXL1 ATRX AXL BARD1 BCL3 BRCA1 BRIP1 CBFB CBL CCND2 CDC73 CDK12 CDK6 CHEK2 CTNNB1 EGFR EP300 EPHA3 ERBB3 ERBB4 ERG FBXW7 FGF12 FGF23 FGFR2 FGFR3 FLCN FLT1 GNAQ H3-3A HLA-A HLA-B HLA-C HLA-DPB1 HLA-DQA1 HLA-DQB1 HLA-DRB1 HMGB1 IGF1R IL1RN IRF1 IRF4 JAK3 KDM5A KLHL6 MAPK1 MDM4 MUC1 MYCL NF2 NFKB1 PARP4 PAX5 PBRM1 PDGFRA PDK1 PIK3C2B PIK3R1 PRDM1 PRKN PTCH1 PTEN RET RICTOR RNF2 SDHA SMAD4 STAT3 SYK TNFAIP3 U2AF1 XPO1

Column: pone.0275121.s001.xlsx-17s-Homo_sapiens_hg19__Gene; pone.0275121.s001.xlsx-17s-Gene_Cards; pone.0275121.s001.xlsx-17s-gene_name_Homo_sapiens_hg19__Gene
Caption: Somatic serum.(XLSX)  Click here for additional data file
Genes (94): ABL1 AKT3 AMER1 AR ATM ATRX AXL BARD1 BCL3 BRCA1 BRD4 CASP8 CBL CCND2 CDC73 CDK12 CDK6 CDK8 CHEK2 CTNNB1 DDR1 DICER1 EGFR EP300 EPHA3 ERBB3 ERG ESR1 FGF12 FGF23 FGFR1 FGFR3 FH FLT4 GATA1 GATA3 GNAQ HLA-A HLA-B HLA-C HLA-DRB1 HMGB1 IFNGR1 IFNGR2 IGF1R IL1RN INPP4B IRF1 IRF2 JAK3 KDM5A KDM5C KDM6A KLHL6 MAP3K1 MAP3K13 MDM2 MDM4 MED12 MET MMP8 MSH2 MYCL NF1 NF2 NFKB1 NTRK2 PAX5 PDK1 PIK3R1 POLD1 POLE PRDM1 PRKN PTEN RAD51 RET RNF2 SDHC SDHD SF3B1 SPOP STAG2 STAT3 SYK TENT5C TET2 TGFBR2 TNFAIP3 TP53 TSC1 U2AF1 VDR XPO1

Column: pone.0275121.s001.xlsx-17s-Homo_sapiens_hg19__mRNA; pone.0275121.s001.xlsx-17s-gene_name_Homo_sapiens_hg19__mRNA
Caption: Somatic serum.(XLSX)  Click here for additional data file
Genes (78): ABL1 AKT3 AMER1 AR ATM ATRX AXL BARD1 BCL3 BRCA1 BRD4 CBL CCND2 CDK12 CDK6 CDK8 CHEK2 CREB1 CTNNB1 CYP2A7 DDR1 DICER1 EGFR EPHA3 ERBB3 ESR1 FGF12 FGF23 FGFR1 FGFR3 GATA3 GNAQ HLA-A HLA-B HLA-C HLA-DRB1 HMGB1 IFNGR1 IFNGR2 IGF1R IL1RN IRF1 JAK3 KDM5A KDM5C KLHL6 KRAS MAP3K1 MAP3K13 MDM2 MDM4 MYCL NF1 NF2 NFKB1 NTRK2 PAX5 PDK1 PIK3C2B PIK3R1 PRDM1 PTEN RNF2 SDHC SPOP STAG2 STAT3 SYK TENT5C TET2 TGFBR2 TNFAIP3 TP53 TSC1 U2AF1 VDR XPO1 ZNF217

Column: pone.0275121.s001.xlsx-13s-Homo_sapiens_hg19__Gene; pone.0275121.s001.xlsx-13s-Gene_Cards; pone.0275121.s001.xlsx-13s-gene_name_Homo_sapiens_hg19__Gene
Caption: Somatic serum.(XLSX)  Click here for additional data file
Genes (84): ABL1 AMER1 AR AURKA BCL3 BRAF BRCA1 BRIP1 CASP8 CBL CDH1 CDK12 CDK6 CREBBP CTNNB1 EPHA3 ERBB2 ERBB3 ERG EZH2 FBXW7 FGF12 FGF23 FGF4 FGFR2 FGFR3 FGFR4 FH GNAQ H3-3A HLA-A HLA-B HLA-C HLA-DQA1 HLA-DQB1 HLA-DRB1 IFNGR1 IFNGR2 IGF1R IL1RN INPP4B IRF4 JAK2 JAK3 KDM5A KIT MAP2K2 MAP3K1 MAP3K13 MDM4 MMP8 MSH2 MSH6 MUC1 NF2 NFKB1 NLRC5 NOTCH2 NTRK1 PAPPA PAPPA2 PARP1 PAX5 PDK1 PIK3R1 PMS2 POLE PRDM1 PRKN PTCH1 PTEN RAD51 RET RPTOR SDHC SDHD STAT3 SYK TET2 TGFBR2 U2AF1 VEGFA WT1 XPO1

Column: pone.0275121.s001.xlsx-13s-Homo_sapiens_hg19__mRNA; pone.0275121.s001.xlsx-13s-gene_name_Homo_sapiens_hg19__mRNA
Caption: Somatic serum.(XLSX)  Click here for additional data file
Genes (75): ABL1 AMER1 AR ATM BCL3 BRCA1 BRIP1 CASP8 CBL CDH1 CDK12 CDK6 CDKN2B CREB1 CREBBP CTNNB1 EPHA3 ERBB3 FGF12 FGF23 FGF4 FGFR2 FGFR3 FLCN GNAQ H3-3A HLA-A HLA-B HLA-C HLA-DQA1 HLA-DQB1 HLA-DRB1 IFNGR1 IFNGR2 IGF1R IL1RN IRF4 JAK2 JAK3 KDM5A MAP2K2 MAP3K1 MAP3K13 MDM4 MSH6 MUC1 MYCN NFKB1 NLRC5 NOTCH2 NTRK1 PAPPA PAPPA2 PARP4 PAX5 PDK1 PIK3R1 PMS2 PRDM1 PRKAR1A PTCH1 PTEN RAD51 RET RPTOR SDHC STAT3 SYK TET2 TGFBR2 U2AF1 VEGFA WT1 XPO1 ZNF217

Column: pone.0275121.s001.xlsx-16s-Homo_sapiens_hg19__Gene; pone.0275121.s001.xlsx-16s-Gene_Cards; pone.0275121.s001.xlsx-16s-gene_name_Homo_sapiens_hg19__Gene
Caption: Somatic serum.(XLSX)  Click here for additional data file
Genes (96): AMER1 AR ATM BCL3 BCOR BRAF BRCA1 BRIP1 CASP8 CBL CCND2 CDK12 CDK6 CREBBP CTNNB1 DICER1 EPHA3 ERBB3 ERBB4 ERG ESR1 EZH2 FBXW7 FGF12 FGF23 FGFR2 FGFR3 FH FLT1 FLT4 GATA3 GNAQ GPC3 GRM3 HLA-B HLA-C HLA-DQA1 HLA-DQB1 HLA-DRB1 HMGB1 IFNGR1 IGF1R IL1RN IRF1 IRF4 JAK2 JAK3 KDM5A KIT KLHL6 MAP2K2 MDM2 MDM4 MMP8 MSH2 MUC1 MYCL NF1 NF2 NFKB1 NOTCH1 NOTCH2 NTRK1 PAX5 PDGFRA PDK1 PIK3R1 PMS2 POLD1 POLE PRKN PTCH1 PTEN PTPN11 RAD51 RET RFC2 RMI2 RNF2 SDHC SDHD SF3B1 SMAD4 SPOP STAG2 STAT3 SUFU SYK TENT5C TET2 TGFBR2 TLR2 TNFAIP3 TSC1 WT1 XPO1

Column: pone.0275121.s001.xlsx-16s-Homo_sapiens_hg19__mRNA; pone.0275121.s001.xlsx-16s-gene_name_Homo_sapiens_hg19__mRNA
Caption: Somatic serum.(XLSX)  Click here for additional data file
Genes (84): AMER1 AR ATM BCL3 BRCA1 BRIP1 CASP8 CBL CCND2 CDK12 CDK6 CHEK1 CREB1 CREBBP CTNNB1 CYLD DCC DICER1 EPHA3 ERBB3 ESR1 FGF12 FGF23 FGFR2 FGFR3 FLCN FLT1 GATA3 GNA11 GNAQ GPC3 GRM3 HLA-A HLA-B HLA-C HLA-DQA1 HLA-DQB1 HLA-DRB1 HMGB1 IFNGR1 IGF1R IL1RN IRF1 IRF4 JAK2 JAK3 KDM5A KLHL6 KMT2A MAP2K2 MAP3K13 MDM2 MDM4 MUC1 MYCL MYCN NF1 NF2 NFKB1 NOTCH2 NTRK1 PAX5 PDGFRA PDK1 PIK3R1 PTCH1 PTEN PTPN11 RET RFC2 RICTOR RNF2 SMAD4 SPOP STAT3 SUFU SYK TENT5C TET2 TGFBR2 TLR2 TNFAIP3 WT1 XPO1

Column: pone.0275121.s001.xlsx-15s-Homo_sapiens_hg19__Gene; pone.0275121.s001.xlsx-15s-Gene_Cards; pone.0275121.s001.xlsx-15s-gene_name_Homo_sapiens_hg19__Gene
Caption: Somatic serum.(XLSX)  Click here for additional data file
Genes (60): AMER1 AR BARD1 BCOR BRCA1 BRIP1 CCND2 CDC73 CDK6 CREBBP CTNNB1 EGFR EPHA3 ERBB4 ESR1 FGF12 FGF23 FGFR2 FGFR3 FLT4 GATA2 GATA3 GNAQ GPC3 HLA-B HLA-DQA1 HLA-DQB1 HLA-DRB1 IGF1R IGF2R IRF2 IRF4 KDM5A KDR MAP3K1 MAP3K13 MDM2 MDM4 MSH6 MYCL NF2 NFE2L2 NFKB1 NTRK1 PAPPA PAX5 PIK3R1 POLE PRDM1 PTEN PTPN11 RMI2 RNF2 SPOP STAG2 TBX3 TET2 TNFAIP3 VDR XPO1

Column: pone.0275121.s001.xlsx-15s-Homo_sapiens_hg19__mRNA; pone.0275121.s001.xlsx-15s-gene_name_Homo_sapiens_hg19__mRNA
Caption: Somatic serum.(XLSX)  Click here for additional data file
Genes (61): AMER1 AR ATM BARD1 BCL6 BRCA1 BRIP1 CCND2 CDC73 CDK6 CREB1 CREBBP CTNNB1 EGFR EPHA3 ERBB3 ERBB4 ESR1 FGF12 FGF23 FGFR2 FGFR3 GATA2 GNAQ HLA-B HLA-DQA1 HLA-DQB1 HLA-DRB1 IGF1R IGF2R IRF2 IRF4 KDM5A MAP3K1 MAP3K13 MDM2 MDM4 MSH6 MYCL MYCN NF2 NFE2L2 NFKB1 NTRK1 PAPPA PARP4 PAX5 PBRM1 PIK3R1 PRDM1 PTEN PTPN11 RNF2 SOX9 STAG2 TBX3 TET2 TNFAIP3 VDR XPO1 ZNF217

Column: pone.0275121.s001.xlsx-9s-Homo_sapiens_hg19__Gene; pone.0275121.s001.xlsx-9s-Gene_Cards; pone.0275121.s001.xlsx-9s-gene_name_Homo_sapiens_hg19__Gene
Caption: Somatic serum.(XLSX)  Click here for additional data file
Genes (76): AMER1 AR AXIN1 AXL BAP1 BCL3 BRAF CDC73 CDK12 CDK6 CHEK1 CREBBP CTNNB1 DICER1 EPHA3 ERBB2 ERG ESR1 FBXW7 FGF12 FGF23 FGF4 FGFR2 FGFR3 FGFR4 FLT1 FUBP1 GATA3 GNAQ GRM3 H3-3A HLA-B HLA-C HLA-DRB1 IFNGR1 IFNGR2 IGF1R IGF2R IRF2 IRF4 JAK2 JAK3 KDM6A KIT KLHL6 MDM2 MDM4 MMP8 MSH2 NF2 NFKB1 NFKB2 NTRK1 NTRK2 PARP1 PAX5 PDK1 PIK3R1 PMS2 PRDM1 RAD51 RET RICTOR RNF2 RPTOR SDHC SPOP STAG2 STAT3 STK11 TBX3 TGFBR2 TSC1 U2AF1 WT1 XPO1

Column: pone.0275121.s001.xlsx-9s-Homo_sapiens_hg19__mRNA; pone.0275121.s001.xlsx-9s-gene_name_Homo_sapiens_hg19__mRNA
Caption: Somatic serum.(XLSX)  Click here for additional data file
Genes (65): AMER1 AR ATM AXIN1 BAP1 BCL3 CDK12 CDK6 CREB1 CREBBP CTNNB1 CYP2A7 DICER1 EP300 EPHA3 ERBB3 ESR1 FBXW7 FGF12 FGF23 FGF4 FGFR2 FGFR3 FLCN FLT1 FUBP1 GATA3 GNAQ GRM3 H3-3A HLA-A HLA-B HLA-C HLA-DRB1 IFNGR1 IGF1R IGF2R IRF4 JAK2 JAK3 KLHL6 MAP3K13 MDM2 MDM4 MYCN NF2 NFKB1 NTRK1 NTRK2 PAX5 PBRM1 PDK1 PIK3R1 PRDM1 RET RICTOR RNF2 RPTOR STAG2 STAT3 TBX3 TGFBR2 U2AF1 WT1 XPO1

Column: pone.0275121.s001.xlsx-11s-Homo_sapiens_hg19__Gene; pone.0275121.s001.xlsx-11s-Gene_Cards; pone.0275121.s001.xlsx-11s-gene_name_Homo_sapiens_hg19__Gene
Caption: Somatic serum.(XLSX)  Click here for additional data file
Genes (74): AMER1 AR ASXL1 ATRX BCL3 BCORL1 BRCA1 BRIP1 CASP8 CDK12 CDK6 CHEK2 CREBBP CTNNB1 DICER1 EGFR EMSY EPHA3 ERBB2 ERBB4 ERG FBXW7 FGF12 FGF23 FGFR3 FH FLT1 GATA3 GNAQ GNAS GRM3 HLA-B HLA-C HMGB1 HSP90AA1 IFNGR2 IGF2R IL1RN IRF1 IRF4 JAK2 JAK3 KDM6A KMT2D MCL1 MDM2 MDM4 MET MSH2 MSH6 MYCL NF2 NFKB1 PARP1 PAX5 PDK1 PIK3R1 PMS2 PRDM1 PRKN RAC1 RAD51 RFC2 RICTOR RMI2 SDHC STAT3 SYK TENT5C TET2 TP53 TSC1 WT1 XPO1

Column: pone.0275121.s001.xlsx-11s-Homo_sapiens_hg19__mRNA; pone.0275121.s001.xlsx-11s-gene_name_Homo_sapiens_hg19__mRNA
Caption: Somatic serum.(XLSX)  Click here for additional data file
Genes (67): AMER1 AR ASXL1 ATM ATRX BCL3 BCORL1 BRCA1 BRIP1 CDK12 CDK6 CHEK2 CREBBP CTNNB1 DICER1 EGFR EP300 EPHA3 ERBB3 ERG FGF12 FGF23 FGFR3 FLCN FLT1 GNA11 GNAQ GNAS GRM3 HLA-B HLA-C HMGB1 HSP90AA1 IFNGR2 IGF1R IGF2R IL1RN IRF1 IRF4 JAK2 JAK3 KMT2D MAP3K13 MCL1 MDM2 MDM4 MYCL MYCN NF2 NFKB1 PAX5 PDK1 PIK3C2B PIK3R1 PMS2 PRDM1 PRKN RAC1 RBP4 RFC2 STAG2 STAT3 SYK TENT5C TET2 WT1 XPO1

Column: pone.0275121.s001.xlsx-5s-Homo_sapiens_hg19__Gene; pone.0275121.s001.xlsx-5s-Gene_Cards; pone.0275121.s001.xlsx-5s-gene_name_Homo_sapiens_hg19__Gene
Caption: Somatic serum.(XLSX)  Click here for additional data file
Genes (87): AMER1 AR AURKA AXL BARD1 BRAF BRCA1 BRIP1 CBL CDC73 CDK6 CHEK2 CREBBP CTNNB1 DNMT3A EGFR EMSY EPHA3 ERG ESR1 FANCM FBXW7 FGF12 FGF23 FGF4 FGFR2 FGFR3 FH FLT1 FUBP1 GNA11 GNAQ GRM3 HLA-A HLA-B HLA-C HLA-DPA1 HLA-DQA1 HLA-DQB1 HMGB1 IFNGR1 IGF1R IGF2R IL1RN INPP4B IRF4 JAK2 JAK3 KDM5A KDM6A KLHL6 MAP3K13 MDM2 MDM4 MET MMP8 MSH2 MSH6 MUC1 NF1 NF2 NFKB1 NOTCH2 NOTCH3 NTRK1 PAPPA PAX5 PDK1 PIK3R1 POLD1 POLE PRDM1 PTEN RPTOR SDHA SDHC SDHD SETD2 SMAD4 SPOP STAT3 TET2 TGFBR2 TSC1 U2AF1 WT1 XPO1

Column: pone.0275121.s001.xlsx-5s-Homo_sapiens_hg19__mRNA; pone.0275121.s001.xlsx-5s-gene_name_Homo_sapiens_hg19__mRNA
Caption: Somatic serum.(XLSX)  Click here for additional data file
Genes (74): AMER1 AR ATM AXL BARD1 BRCA1 BRIP1 CBL CDC73 CDK6 CDKN2B CHEK2 CREB1 CREBBP CTNNB1 DNMT3A EGFR EP300 EPHA3 ERG ESR1 FGF12 FGF23 FGF4 FGFR2 FGFR3 FLCN FUBP1 GNA11 GNAQ GRM3 HLA-A HLA-B HLA-C HLA-DPA1 HLA-DQA1 HLA-DQB1 HMGB1 IFNGR1 IGF1R IGF2R IL1RN IRF4 JAK2 JAK3 KDM5A KLHL6 MAP3K13 MDM2 MDM4 MSH6 MUC1 NF1 NF2 NFKB1 NOTCH2 NTRK1 PAPPA PARP4 PAX5 PDK1 PIK3R1 PRDM1 RPTOR SDHA SMAD4 SPOP STAT3 TET2 TGFBR2 U2AF1 WT1 XPO1 ZNF217

Column: pone.0275121.s001.xlsx-20s-Homo_sapiens_hg19__Gene; pone.0275121.s001.xlsx-20s-Gene_Cards; pone.0275121.s001.xlsx-20s-gene_name_Homo_sapiens_hg19__Gene
Caption: Somatic serum.(XLSX)  Click here for additional data file
Genes (88): ABRAXAS1 AMER1 AR ARID1A ATM AURKA AXL BCL3 BCOR BRCA1 BRD4 BRIP1 CBL CDH1 CDK12 CDK6 CHEK2 CREBBP CTNNB1 DDR1 DICER1 EGFR EMSY EPHA3 ERBB3 ERG ESR1 FGF12 FGFR3 FH FLT1 FLT4 FUBP1 GATA1 GATA3 GNA11 GNAQ H3-3A HLA-B HLA-C HLA-DQA1 HLA-DQB1 HLA-DRB1 HMGB1 HRAS IFNGR2 IGF1R INPP4B IRF2 IRF4 JAK2 JAK3 KDM5A KDM6A KIT KRAS LYN MAP3K1 MAP3K13 MDM4 MET NF2 NFKB1 NTRK1 NTRK2 PAPPA2 PAX5 PDGFRA PDK1 PIK3R1 PRDM1 PRKN PTPN11 RAD51 RICTOR RNF2 SDHC SDHD SETD2 SMAD4 SPOP SYK TENT5C TET2 U2AF1 VEGFA WT1 XPO1

Column: pone.0275121.s001.xlsx-20s-Homo_sapiens_hg19__mRNA; pone.0275121.s001.xlsx-20s-gene_name_Homo_sapiens_hg19__mRNA
Caption: Somatic serum.(XLSX)  Click here for additional data file
Genes (77): AMER1 AR ARID1A ATM AXL BCL3 BRCA1 BRD4 BRIP1 CBL CDH1 CDK12 CDK6 CHEK2 CREB1 CREBBP CTNNB1 CYP2A7 DDR1 DICER1 EGFR EP300 EPHA3 ERBB3 ESR1 FGFR3 FLCN FLT1 FUBP1 GATA3 GNA11 GNAQ H3-3A HLA-A HLA-B HLA-C HLA-DQA1 HLA-DQB1 HLA-DRB1 HMGB1 IFNGR2 IGF1R IRF2 IRF4 JAK2 JAK3 KDM5A KRAS LYN MAP3K1 MAP3K13 MDM4 NF2 NFKB1 NTRK1 NTRK2 PAPPA2 PARP4 PAX5 PDGFRA PDK1 PIK3R1 PRDM1 PTPN11 RBP4 RNF2 SDHC SMAD4 SPOP SYK TENT5C TET2 U2AF1 VEGFA WT1 XPO1 ZNF217
